Paper: PMC10336694
Source: Rummagene, which extracts columns of genes from supplementary tables. Genes are given as human symbols even where the study used another organism, and not in the table's order.

Column: mmc2.xlsx-Suppl_Table_S5-Unnamed_1
Caption: Supplemental Tables S1–S8
Genes (406): HPX PGAP1 CRELD2 FBN2 IGF2R ITGA11 C9 SEMA4B CRTAP FCGBP FBN1 FKBP10 COL5A1 STT3B SORL1 UGT1A3 GGH HLA-DQA1 AOAH LTBP2 VWA1 CTSD ITIH2 SERPINA10 SHBG COL1A1 UGT8 GRN ADNP SIRPB1 AGRN LAMB1 COL6A2 KLKB1 HLA-DRB3 CREG1 ORM2 RNASE3 ITGA1 PTGDS TPSB2 TNFAIP6 ALCAM UPK3BL1 EMC1 UGT1A10 TXNDC15 TOPAZ1 COMP DSC2 MST1 C4BPA RPN1 IL4I1 BST1 SERPING1 ACP2 ADAM10 LRRC15 CD44 CMA1 CENPF NOMO1 FBLN2 SCARB2 C3 CLPTM1L CPVL MME ITIH1 HLA-C AFM SSR2 TMED9 ITGA3 CDH11 STAB1 PGLYRP2 OSTM1 MXRA5 LGALS3BP P4HA2 CEACAM6 OLFML3 ITGA2 FER1L5 COL3A1 CD163 TOR1AIP1 SUN1 HP CSPG4 TUBB2A SORT1 ATRN ICAM3 SERPINC1 FGL2 ASPH P4HA1 MUC5B LTF BGN F12 GNS LAIR1 FGG SERPINA1 OS9 VCAN PON1 APOH STIM1 CTSC PLBD1 ERAP2 CXADR BTD MAN2B1 LAMP2 OLFM4 VWF KRT6C FCN3 TM2D1 FCGR1A LTBR HRG ECM1 BPIFB2 NT5E NUP210 NRCAM ASPN ITGAM ERO1A PRKD2 APOD PECAM1 PCYOX1 PLXNB2 PABPC4L ITPR1 FCGRT CDH13 AGT HLA-DRB5 DSG2 ITGB2 ITIH4 NCSTN APMAP MELTF ENTPD1 ITGB1 SEMA5A KLK5 TMEM131 CP SEMA4D LAMP1 APOM NAAA UGT1A6 CD47 GBA1 PLXDC2 WNK1 CD36 C1QA COL7A1 LIPA CLN5 GALNS ITGB6 P3H4 OLFML1 SSR1 COL5A2 NPTN PTPRC MPO ERLIN1 UGGT1 SLC3A2 F2 TMTC3 SEL1L CLU POSTN TNC CD276 LAMB3 ITGA6 ECE1 LGMN COLGALT1 C4A UBQLN2 PTGFRN CACNA2D1 COL5A3 ELANE ISLR PPT1 PLTP COL12A1 C6 SERPINA3 TPP1 TIMP1 SCPEP1 C2 EXOC1 HMMR LAMA2 TF LAMA4 POGLUT1 LAMB2 JCHAIN DCN LTBP4 TGFB1 HEXB LAMA3 CES1 AEBP1 EGFR APOB A1BG COL6A3 BTN3A1 CD74 SUSD2 DSC3 C1R PTK7 MRC2 CD59 PLD3 IGSF8 ICAM1 TPBG DSG3 HLA-DRA F3 C1S CEACAM1 RCN1 KRT13 SERPINA4 SERPINF1 POFUT4 GPNMB ORM1 THY1 HYOU1 CD63 DSG1 TINAGL1 HLA-B CFH GLA HEXA ITGAL CPN2 SOD3 P2RX4 PSAP CFI AXL ITGB4 LRP1 CCDC80 SERPINA6 CLPTM1 PRTN3 CD109 NID2 AZGP1 ACE FBLN5 ITGB3 COL11A1 FMOD OGFOD3 SLC44A1 A2M ADAM17 POGLUT3 FAS CFHR2 RNASE2 C5 CEACAM5 PLOD1 FBN3 TFRC IDUA AZU1 AOC3 THBS2 FN1 IGSF3 MPZL2 COL1A2 FST DPP7 CFHR3 CD38 A2ML1 CD68 SERPINH1 PLXNC1 MPZ GZMH CTSB NCEH1 LUM TMX3 MFAP4 SPINK5 AKT3 DST CFHR1 FOLR3 SUN2 FETUB LAMA5 ITPRIP APCS TOR4A ANPEP TM2D3 SERPINA5 HSP90B1 GLB1 CD274 SRL LAMC2 GGCX CFB SIGLEC1 UGT1A8 GGT5 RCN3 GAA RPN2 ITGA5 ASAH1 M6PR SERPINA7 HSPG2 TMX4 SPARC LAMC1 SGSH CNNM4 EMILIN1 UGT1A9 ITIH3 USP9X PXDN FKBP9 ATP1B3 VTN C8B C8A F11R CPXM1 PLOD3 STT3A NOMO2 SIL1 HLA-DRB1 PTPRF LCN2 ADGRG1 PON2 KNG1 THBS1 FAT2 LRG1 GUSB FAP TNXB EMC10 COL14A1 COL6A1 ASTN1 ITGAV BCAM FGB LYPD3 LSAMP PRELP ITGB8 CEACAM8 HMCN1 BSG NPC2 P3H1 ITGAX AHSG PLOD2

Column: mmc2.xlsx-Suppl_Table_S6-Unnamed_1
Caption: Supplemental Tables S1–S8
Genes (2420): CTHRC1 EEF2 LAMP1 SEC24D RIGI SH3PXD2B AHNAK2 COX6B1 IMP3 C4BPA MRPL40 NDUFA7 SSH3 TNNC2 IBA57 CORO1B NUP93 CPPED1 NUBPL TPM4 UFM1 UBQLN4 APEH EIF3L FABP3 SUMO2 AP1G1 EIF4EBP1 EXOSC4 HNRNPK OGFR ACTA1 HNRNPUL1 NECAP1 LAD1 SH3BP1 EIF3I PLOD3 SRI PSMD2 AAK1 NUCB1 ACLY EEF1D CNBP TNNC1 NUP85 ACSL1 NIBAN1 SF3A1 PML PPP5C GLG1 NSF ERO1A ISG15 TMEM245 ACAA1 BID CYRIA DCD ASPSCR1 SCFD1 CHCHD2 FSCN1 EIF3D PSME3IP1 DNAJB1 ECHS1 MIF NDUFB4 PHGDH RETREG3 TUBA1A NAGA GLS RAVER1 PACS1 IDH1 EIF3B RPL36A TEX264 G3BP2 SUFU CLINT1 ATP6V1E1 RAB5B ZRANB2 PGM2L1 ATP6V1B2 AHSG ARPC3 DES VAPA MPZ L3HYPDH PSMD9 NCF4 RPL5 PLEKHO2 PFDN5 SERBP1 RPL8 CCS HNRNPH1 CFL1 HSD17B4 SCPEP1 CKM RPF2 DDX39A PPT1 H4C1 SF1 CHMP4A TES SRPK1 EXOSC6 CDH1 COL4A1 TNC YTHDF2 WAS MT2A UBE2L3 MCM3 MYH7 CALM3 UGDH SLC25A3 SORBS2 CBX5 UBQLN2 PRKAR2A PLBD1 NDUFAF3 TYMP CSE1L MCM7 CIAPIN1 LRRC59 NQO1 PAPSS1 APRT MMP14 GPHN SCRN1 HSPA4 PABPC4 NAMPT ATP1B1 APEX1 CYBB SON BAX IRF2BP2 RAB1A SRRM2 DDX17 CUL3 CYRIB LPA GBP1 SH3GL1 DNAJA2 MT1H SRSF4 FUBP3 MYOM3 LMNB2 SLC25A5 PCK2 TOM1 TARDBP RAB32 RANGAP1 LUM H2AC21 ALDOC COL1A1 SNX12 S100A14 VCP SAE1 NCSTN MRPS30 DPP7 RPL35A CANX CA3 PRKDC COPE RELA PLXNB2 NARS1 FGG REEP5 DLD KGD4 DYNC1LI1 CSNK1A1 NBN MACF1 EIF3A ACADVL NCBP2AS2 CPNE3 TGFBI ITPR3 EIF3C SMARCA4 LGALS3 GDI2 PCBP2 GAPDH RAD23A EZR WRNIP1 JPT2 EPPK1 PTDSS1 APCS SPTBN2 ATP2A1 ENO2 ADSS1 ARPC5 ALDH3A2 CACYBP CNPY2 CTNND1 MCM6 TOMM70 CRYBG1 DHX15 VCL PRPF8 UCHL3 RUVBL1 ITM2B HNRNPH3 RAB4B GOT2 WDR43 OAT TPI1 ADH7 UBA5 ABCF3 F8A1 SERPINA1 RPL26 U2AF2 ALDH9A1 SRP14 APOH FERMT3 KRT8 TNXB CAP1 ATG3 TCP1 DIP2B BAG3 NNMT TMED2 HTRA3 CAPN2 TFG CFHR1 DYNLRB1 HSPE1 SF3B1 COX5A DBN1 EFTUD2 BPTF UQCRB FDPS H1-2 PURA COPS2 NDRG1 NHLRC2 HIGD1A MYO6 CIRBP KLHDC2 QKI RNPEP VPS35L MOGS SH3BGRL3 PPP2R5D LMAN1 DNPEP TTLL12 CLIC1 PSMB9 GBA1 NUP88 TALDO1 PPIA LBR TBXAS1 TUFM MRPL22 PDIA4 ZC3H4 CHMP4B PSMD4 NDUFB5 KCTD12 HERPUD1 SRL MARK3 KRT18 CASP1 PMPCA CWC15 NSUN2 CBR1 HBA1 RAP1GDS1 ACP1 CRKL AGPAT1 PSMA5 TXNL1 LRRFIP1 ARPC1B GPX8 SCARB2 RPL30 PDS5B ECH1 CCAR2 OSGEP CARM1 KRT6B LY6D WASHC5 HDLBP POLR2I LARP4 HK1 CDK5RAP3 GOLPH3L RBMX LAMB3 PURB SEPTIN5 VCAN SDHA CTSZ MYL6B GLUD1 IL1RN HLA-A RAB14 PRPF38A HBD CBX3 UNC45A UBE2D3 NPLOC4 PFKL SNAPIN DAG1 IGF2R KRT6A LAP3 KIF5B HMGN2 PSMB8 DDX19A CSTF2 ST13 MAPK3 LAMC2 TRMT112 MRC2 DDX47 DDX6 ALDH4A1 PDIA6 CRABP2 ME2 TCOF1 KRT3 BAZ1B SLC7A5 MRC1 SSBP1 COL4A6 TOMM22 NAXE SDCBP2 DPYD NUDT21 VIM MIEN1 HBG2 PITRM1 PGLS RPLP1 CD5L TST AP3D1 RPL31 AGRN EIF3F LMCD1 ZNF706 PAIP2 RNF20 SNRPC CAPNS1 CLTA APOBR SDC1 SPARC SKP1 GLRX3 MRPL12 RPS2 CAV1 IK PCBP1 ACOX3 UBE2M RPL21 KHSRP GTF3C5 EIF4A1 MAP2K3 GPNMB CKAP5 NEB DPM1 MGST2 CSTA NELFA MBP PSAP IFI35 ITIH2 SOD1 HNRNPM KLC2 SLC25A13 MYDGF ATP5F1A CNOT1 EPRS1 MCM2 VAMP2 LYPD3 CLC SPRR1A HSP90AB1 SCAMP2 ZYX CLPP SRP72 RPS5 PGRMC1 RHOG LSM3 RPL10A TTR PTGES2 PPL ANK3 IDH3B GANAB KRT4 ITGA2 LRP1 LSM5 PLIN3 CTBP1 WBP11 CUTA HSPG2 ADIRF SEC13 AFDN DTYMK IFI30 RPS13 CPT1A PPP1R13L PGAM5 GFPT1 SOSTDC1 TPPP3 TMX1 BZW2 GTF2A1 PACSIN3 HYOU1 RPL19 MBNL1 SOD2 ATL3 DENR ETFA TMSB4X PPP1CA RPL34 MTDH YWHAH TNNT3 ARPC2 S100A7 H1-4 ANXA7 SEC22B STAT2 PGP PLPP2 AEBP1 SLTM CD14 SIRPB1 LONP1 SEC24B ACO1 PPID TAPBP PPP6R2 RAD21 MRPL37 RAB3GAP1 NOM1 DDX23 CD163 MTA2 VPS18 DLST NDUFB11 HMGN1 ACTN4 CDV3 CHURC1 RPS21 YWHAB ICAM1 C1S ITGB4 CTSA KPNA6 FASN P4HB MYH10 PSMA3 SMU1 HNRNPU MAP7D1 HM13 PTMS LPP LSM4 TRIM16 EIF3M SCARF2 HNRNPA0 ATP2A3 ARF5 SNX5 NONO CASP7 RPL10 GCDH SPRR2B PGM2 ELMO2 TJP2 ASPN ADSL TSTD1 SAFB2 NUP153 C8G UMPS ATP1A1 ACTA2 PYCR1 CSPG4 SOWAHC PFKM KRT9 SPATS2L ITPA PIN1 LCMT1 DOCK7 CRYAB TAP1 USP14 OTUB1 COMT PSMD13 UBR4 GMPS HNMT NME3 CD47 HMGA2 POLDIP3 VSIR PHB2 NUTF2 DNAJC13 GBF1 PMP2 CLIC4 RBM12 HMOX2 CETN2 ZNF638 SNRPG IPO5 COL5A2 XRCC1 CTPS1 CASP14 PRKAA1 FHAD1 VAMP3 PRPF40A PPA2 PPME1 GSR UBXN1 PTGS1 SLC33A1 EIF4H RAB25 KARS1 AIMP1 NUMA1 CNOT12 RPS28 MYBPC1 RAD23B ENSA CILP PPCS RCC1 SERPINB6 C1orf116 IL18 GIMAP4 ILF2 RABIF KRT17 HSPA5 PCYT1A AKR1D1 ATIC IPO4 PSMD6 FLAD1 RPL36 ANPEP HSPA9 RECQL HSPB1 HNRNPC SRSF6 DCTPP1 CTSL RBM47 SEPTIN8 COMMD10 PON1 GNB4 H3-3A UCHL1 YTHDF3 ITIH4 PADI4 HSP90B1 DYSF AGL ARPC4 F12 DNAAF1 PARL PGRMC2 PPP1CC PTCD3 MRE11 PFDN1 PGM1 CLASP1 SUCLG2 DEK KRT76 MAP1S TOMM20 HRG LMNB1 CTNNB1 FUBP1 BIN2 DYNC1H1 PDHA1 NCKAP1 PRDX6 APMAP REPS1 ATP6V1G1 TTC4 YAP1 ACOT1 CFL2 PYGL IPO9 DSC2 BASP1 LAMTOR2 AK4 PTPA UQCRC1 AK3 NRBP1 SUCLA2 PCNA SMC4 UBQLN1 RRP9 SFXN1 EML2 ALDOA TFRC NENF DDOST UBE2G1 TUBB2B MAP7 EIF4G2 HBS1L PHKA2 LGALS1 MYO1D SKIC8 NUP214 VAPB ACIN1 SMARCC2 DEFA3 MCAM RPL14 GBE1 RAB27A SDCBP NOP2 TRIR RRAS2 GOLT1B SCAF11 SLK ALDH1B1 NDUFA5 FKBP10 COPZ1 PDLIM1 THRAP3 RPL13A YWHAQ NUP50 FARSA TOMM40 STX7 MUC5B UBA6 AGA MMP9 ARL3 DCTN4 ACTL6A THOC2 SNRPE CA2 SRP54 RPN2 SACK1B THY1 MIX23 PSMD3 TMCO1 POLR2H MX2 AHNAK QDPR XRCC5 NAGK STT3B COX7A2 EBNA1BP2 LGALSL ARHGAP45 ANP32B H2AX RPL28 TRIM29 GRB2 ZNF703 CDH13 RPS6KA1 PEX11B RBX1 PPIB TRMT10C ORMDL1 RAB5A TNNI2 MAT2B IARS2 RANBP2 HNRNPH2 PECAM1 TMED4 PRPF31 SHFL RIPOR1 ACADM HADHA CASQ1 DBI KRT13 RPL7A HSD17B8 ARF1 CIAO1 TNFSF13B FLNB SERPINB3 SAP18 F13A1 STOM ILK DDI2 PSMB1 CENPF MVK SLC25A11 PSMC6 MORF4L2 SARNP ZNF326 EIF2S3 OSBPL3 HMGCL VSNL1 XPA EIF3J CTSC EXOC4 EIF5B DDX1 MAGOHB ARHGDIA FKBP3 NDUFV2 S100P PFN2 ANXA5 PPIF PAF1 RMDN3 MDH2 GCA PRRC1 PDE4DIP PACSIN2 ATP5F1D ELAVL1 SELENOF ADARB1 TPR LAMC1 THOC1 FKBP5 SAMHD1 ADH5 DHRS2 PALLD ATP5MC1 MAP1B AP1B1 AKR7A2 STAT3 LYPLA2 S100A6 DNAJA1 HPRT1 HADHB A2M PC TJP1 FTL CD59 S100A2 GINS2 PDCD6IP PSMD5 FAM107B GNB1 EML4 HIP1 SRSF7 ECI1 ATP5PD CTSD FUS AMPD2 EXOSC7 DCTN2 ADD1 LIMS1 BPNT1 NMT1 NDUFV1 CYB5A RBM10 ALDH5A1 SPN ATP5F1C FAHD1 POTEE NDUFS1 PYCR2 IVL DNAJC7 BCL2L13 NCOR2 SUCLG1 FBL STIP1 IKBIP SPINT2 RPL15 RO60 KRT16 COLGALT1 RPL32 LAMA3 XRN2 LUC7L2 EFEMP1 CCT3 OLA1 UBAP2L SF3A3 ASPH C1R CRCT1 AKAP13 EGFR PSMA6 NUBP2 GALM YKT6 TNPO1 COTL1 CALML3 ZNF648 IQGAP1 PARK7 TARS1 SSRP1 PTPN6 NAA15 TUBB UBLCP1 PMPCB GLO1 IL1R2 ERH CD74 SSR1 CKAP4 BCAP31 BLVRA TRIM25 FH WDR1 GRPEL1 VBP1 PLEC EFNB1 RPL27 CAST ERP29 C19orf33 DNPH1 UGP2 SERPINA3 VPS29 TXNDC5 SPTBN1 MT-CO2 XPNPEP1 MECR UBA52 TRMT61A UFL1 MTHFD1 BLVRB RPS17 H1-3 COL6A2 AK2 NDUFS2 NDRG2 HEBP1 SNRPD2 ESYT2 YARS1 COPS5 GALNS FLII THUMPD1 PSAT1 SND1 SCAMP3 PARP1 PSMC1 LARP1 ETFB TPM1 VPS26A EIF2S1 PTBP3 TMEM11 PXN NUP35 PSMC5 GM2A FMR1 DCTN3 CCDC22 BIN1 MANF LSM12 ATP6V1A PEBP1 DDX21 RALA NAPRT IGFBP7 PRKAR1A PLS3 PAK1 ACOT13 CRK APOA2 SSR4 ITGB1 TBCD GNG12 RPA2 DNAJB11 COMMD3 TPM2 HARS1 CDC37 KLHL41 COPB1 PDP1 ABHD11 GPI RNF2 DOCK2 SNCG BKGD HACL2 SAA4 MARCKS RUVBL2 PPP6R1 NDUFA12 VDAC2 FKBP1A C3 NTPCR RRBP1 COMMD1 CORO1C GNAI2 GET4 SMCHD1 RPL9 CHMP5 SNX33 GMPR2 MAPK14 LAMB2 PDCD11 NDUFS4 TSLIG3B SIRT5 CMA1 ALDH6A1 SEC62 TRAPPC3 CHMP1B CNN3 WFS1 SLC35F4 ASAH1 PGD AP3S1 EEA1 ADRM1 SLC12A2 RNASE3 EIF1AX HNRNPA2B1 STX6 PRXL2A PSMD1 RAC1 APOL1 EVPL RPL23A NEMF DKC1 PSME3 ANKFY1 CD276 ANXA2 DNAJC9 STT3A LGMN HDDC3 RPA3 NUDC CAMK2D TSNAX EIF3H PABPN1 EPS8L2 RPS27 ICAM3 CARS1 ABCE1 CEACAM8 NANS GIGYF2 NCEH1 PLRG1 PYM1 HCLS1 FBLN1 RCC2 TRIM28 PSMB3 COL1A2 RARS1 ENO1 SRSF9 IARS1 TSPO PSMA4 EXOSC3 CDC42BPB PSMB2 GLUL YWHAE FIBP TNS1 PAFAH1B1 NAPA VTA1 DUT SQOR CAT BOLA2 SACK1H G6PD DDX46 TUBB4B C19orf53 ETHE1 M6PR LPCAT1 NME1 NOP58 ARF4 LMO7 PSMC4 YBX3 KPNB1 RETREG2 SET LRPPRC ITGAL SHTN1 PRX NHERF1 RBM14 HNRNPAB AKAP12 SRC FNDC3B RRS1 PDIA3 THBS2 RPS26 SYNM PSMB4 COX6C TCEA1 DTD1 FERMT1 HK3 XPOT C7 TRAF2 CMAS CS DERA DCPS NUP37 HEBP2 SNRPN POLR1C MFN2 SYNE2 POLR2B OLFML3 CLUH SORD PAXX PRELP MYBBP1A BAIAP2L1 NPC2 LAMB1 CYFIP1 XPO5 ATP2A2 DRG1 TBCB TRMT1 NPEPL1 IMPDH2 PTMA ELANE PDAP1 PRCC EIF2A TSC22D4 KRT7 H1-5 JUP IDE PDLIM4 RPS9 ATXN2L MTPN WARS1 PRDX4 PSMG1 WDR11 BZW1 ATP5PB SF3B3 COPG1 HOPX SNX3 COL7A1 RPLP2 NES DDRGK1 MACROH2A2 COPS4 MCCC2 MCM5 FAM120A ACOT9 VPS13C EIF2S2 H1-10 RANBP1 FBN1 RBMS1 GSTM2 AKR1C3 PRDX1 FHL2 RPS15 DNM1L GTPBP4 RPL13 EIF5 DSG3 GMFB ATP5ME RSU1 TMPO SGTA SERPINH1 OSTF1 LCP1 SURF1 PRPF3 EXOSC10 AKAP8L TREX1 C9 CDKN2AIP RRP15 LMNA ACO2 KHDRBS1 IRGQ GK3 FARSB SEC24C PTGFRN STXBP2 FAM91A1 TUBB3 NRAS DPYSL2 NOMO3 CSK RCN3 FAH EFHD2 STARD5 MTREX LSM7 UBE2Z SDF2 NIPSNAP2 EEF1E1 SRXN1 STX12 AKR1C1 OSBP LRBA IFITM1 TAGLN PLBD2 SLAIN2 SP110 PPP1R12C SNRPD3 YARS2 DDAH2 IGFBP2 ARHGDIB GSPT1 NUCKS1 LSM2 MYH1 HSPA8 BPIFB2 PAPOLA SIN3B MX1 ARFGAP3 EDF1 TAGLN2 RPS20 TMED10 SFXN3 PDLIM5 ATP5F1B KPNA4 SMARCA5 CD99 FTH1 PSMB6 UFD1 DOK2 TRIM33 GLOD4 CDC73 PABPC1 UQCRC2 GSTO1 RPS14 SYNPO2 PUF60 DAP SF3B2 NASP TRIM72 ANXA1 B2M PAFAH1B3 SERPINB9 KNG1 SYNGR2 CBFB C5 TKFC HSP90AA1 RSL1D1 SREK1 CNN1 YWHAZ HSDL2 MAP2K2 PIP4K2C LIN7C HSPB6 DYNC1LI2 SRP68 PDLIM3 PREP CDC42EP1 FHL3 TPP1 H3C15 RPL3 MAGED2 TPD52 ACY1 HNRNPR RGS10 KLC1 CKMT1A STAU1 SRSF3 SFRP4 WASHC3 PTTG1IP PLCG2 RALGAPA1 KPNA2 HP1BP3 SEC31A FMOD PHF3 HRNR DNAJA3 HINT1 APOM KRT1 RPL7 RPS11 CAND1 PMM2 SYNPO ARCN1 FBN2 ITGA3 MAVS MGMT TIMM8A PSMD12 BSG H2BC13 TTN CCDC9B PPP1R14B MYO18A HSD17B10 ACTN2 NUP62 DPYSL3 CKMT2 DNASE2 OPA1 SEPTIN7 MARCKSL1 GMFG CBR3 CAMP HLA-B KPNA3 S100A13 GMPPA DNAJC8 PSMD7 PSMC2 LAMA2 PLCL1 APOA1 PTGR1 ALDH1A1 LGALS9 DPP3 PYCR3 DVL2 MTOR FABP5 EEF1B2 RPL18 MTCH1 LTBP2 ACVR1C RPL12 SEC24A EIF2B4 HBB NIFK MTHFS RPL24 APOE CAVIN4 PEPD SELENOH ISLR PSMB5 PAICS FLNC YWHAG CISD2 NDUFS8 PPP2CA RIMOC1 SERPINB8 MRPL43 MATR3 MECP2 IFIT1 GPC1 SYNE1 COX5B DDB1 KRT19 RANBP3 POSTN RAB1B RPS4X DYNC1I2 POLR2D SBDS PRKCSH MPO UPF1 MYL11 RPS6 NID1 COL5A1 EIF3E TMSB10 POR VCPIP1 HNRNPDL S100A4 LEMD2 HADH CMTM6 MSN DHRS7 TRAP1 SERPINB5 JCHAIN IPO7 RPL17 HOMER3 GSTK1 ANXA6 PREB MNDA TGM3 THBS1 CEACAM6 CNDP2 SPRR3 RAB11FIP5 GBP2 CAPN1 PPFIBP1 LDB3 CASQ2 CCAR1 COL6A3 GFUS ESRP1 EMD COL14A1 LTF MYO1F SNX27 GLA AP2B1 SEL1L UBE2K EVL PSMC3 VWA1 RRM2 DCXR EPB41L1 GID8 PRPF6 BANF1 C12orf57 GDI1 PFN1 GNB2 DIAPH1 GTF2I LTA4H CCT4 AKR1B1 SNX6 PSME2 SMARCB1 H2AZ2 MYL3 PFDN2 NDUFA10 ARFIP1 GC PTPRF RNF213 CCT7 FSTL1 NNT USP5 DYNLT1 CAPZB LYPLA1 COL15A1 GATAD2A CAPN5 EPS15L1 MYOM2 PDLIM2 PDHB GNAI3 UAP1L1 SH3BGRL GSTM3 POLR2A ALOX5AP GLRX5 SNRNP200 SRP9 BLOC1S2 PHF6 EEF1A2 ACSS2 UFC1 PA2G4 RBM42 VAT1 MYL2 S100A16 OPA3 CDC42 DNTTIP2 ILF3 NUCLEOLIN HSPD1 HSPB2 C4A CTSH API5 MYO1C LOC102724594 RAB2A COL17A1 RPL37A RPS19 RAP2C S100A11 GPX1 RPLP0 UBR5 MAGEA4 H2AC25 IFI16 NPM1 SRPRB RPA1 GOLPH3 PICALM PSMG3 XTBD1 MUSTN1 LNPK NDUFB7 LUC7L3 SRSF1 BRD4 WDFY1 CALML5 SRSF2 TACC1 MAPRE1 APOB CFAP20 ACBD3 AIP RPS7 HSPA6 RABGGTB AHCYL1 DDX39B MYH2 CFB PDLIM7 BTF3 PYCARD CAPRIN1 SLURP2 CYP2S1 GCN1 A2ML1 TF OCRL AK1 LASP1 KRT14 NAA10 SEC23A UBA7 CFH SLC25A24 IMPA1 CREB1 DLG1 PRRC2A GSDMD IQGAP2 CNN2 DSC3 DDX3X HLA-DRB1 MRPL44 MGST3 COL4A2 RPS25 IVD ETF1 CPSF7 NOLC1 MAPK1 ZC2HC1A STRAP CES1 ACSL3 TUBB8 IST1 PSME1 SNRPA1 ANKHD1 FDXR RPL29 RPS3A RPS18 JADE3 ALDH7A1 PLG KLC3 HTATSF1 UQCRH HNRNPA1 ARHGAP1 CYCS COG3 ARPC1A FLOT2 CARHSP1 ACTN1 FABP4 SNX2 SRSF11 RAB18 HAT1 RPL27A TLN1 ZC3HAV1 COPS3 RBM39 UBXN4 OAS3 COL6A1 RPRD1B PCNP TPT1 QNG1 ELOC RAC2 COPS8 MT1X BPI COL12A1 BCLAF1 CTTN GUK1 SNX9 RPN1 YBX1 GPD2 RPL35 SACK1G GCLC MYOZ1 DBNL UTRN DECR1 MRPS33 XIRP1 KRT5 TP53BP1 EIF4A3 KTN1 TPSAB1 MYH14 LCN2 ANXA8L1 MSH6 DYNLL1 PAK2 MFF PLP2 BPIFB1 CLU PKP1 HIBADH UBA1 ENAH ZNF48 ACAT1 F11R HSPB7 ANP32E ADSS2 TMEM43 CALD1 ACAT2 RPL22 PHLDB1 EHD1 HCFC1 SLIT3 KRT6C CSTB FCER1G CAD GNAS NDUFA2 VMA22 BGN ACTB SLC4A1 ABHD14B LYZ RTN4 SPCS2 ANXA4 GYS1 UBE2V1 SLC2A1 EHMT2 SUN1 RPSA METAP1 DCTN1 MTURN COL18A1 OXSR1 PES1 CHMP2B PSMA1 SUPT16H TAF15 MCM4 COPA HMGB2 VWF OGDH NIBAN2 DNMT1 LETM1 HP TKT BUB3 HMGCS1 RRP1 FAU SFN MMP1 CTSG KRT10 ATP5PO RAN SERPINF2 COQ8A IGF2BP3 EIF3K SEPTIN9 YLPM1 CORO7 TBC1D15 MB DHX9 CYB5R1 FLNA SDHB CASP3 FHL1 RTCB PRCP CTSB EPB41L2 SMC1A GLMN CSRP1 NDUFS3 TTLL6 ATP5F1E CHTOP PCMT1 GARS1 RBBP4 MICAL1 ITGA6 SEC61B SEC61A1 THBS4 ALDH2 AKAP8 ZNRD2 ENO3 CHCHD3 LGALS7 MSH2 PYGB IRF2BPL PSMB7 TPP2 MRPL4 EPHX2 FBP1 HLA-DRA RPL37 MRPL11 HMGA1 ARF6 ITGB2 UGGT1 HGH1 FN1 CRNN PPP4R2 SERPINF1 EIF4G1 PDCD4 TOP1 EEF1G DHX29 TUBA4A FKBP8 NUDT5 OCIAD2 EIF5A S100A9 ALDH3A1 NID2 PFKP CAVIN1 ANP32A GLRX IGLL5 SPAG9 HUWE1 AGFG1 AMBP CLIP1 SRRT ACTR1A NECAP2 SNRPA HPX SERPIND1 MAT2A DSG1 RPS23 PSMA7 STOML2 GPX3 MAP4 PPP3CA VDAC3 PRDX3 FBXO2 STMN1 HSPA2 RPL23 ARL8B PDXDC1 DLAT HNRNPA3 RTRAF DARS1 RPS24 FGA POFUT1 JMJD7 DFFA MMP13 SEC61G RBP1 MYO1B RAB11A ITGB6 TPM3 MYL6 CKB TIMM13 GATD3 AUP1 CALHM6 GYG1 TUBA1B FOXK1 EHD2 HMGB1 TIA1 SART3 SERPINC1 AKR1B10 TNNI1 LGALS3BP CDC5L LDHB NUBP1 PDCD5 ALYREF CDK1 PTPN1 FLG ACTR2 CCDC50 KRT2 MOB4 DDT DGKA SF3A2 KATNAL2 MMP2 RNH1 TMEM109 NPEPPS HDGF DCN PRG3 MVP DDX5 SLC3A2 PPP1R18 PLPBP UBE2F TUBB6 SFPQ ESD UBE2V2 SQSTM1 ITIH1 RALY GBP6 HNRNPL TOLLIP VARS1 PRDX2 FBLN2 TIAL1 FGB APOL2 PRRC2C PRPF19 FN3KRP PTK7 AIMP2 PEA15 SEPTIN11 GLIPR2 RPL4 GRN TACSTD2 BRF1 PCYT2 ANXA3 RAB10 PPP1R12A LSM8 ATP5MG ACTR3 CRIP2 UBA2 HMGB3 RPL6 C1QB EIF4B SRRM1 ANXA11 FLYWCH2 FLOT1 CASC3 PSIP1 ACOT7 CP WNK1 CORO1A WASF2 CLTC LAMTOR1 MOB1A AP3B1 GALK1 DSG2 ELOB PRDX5 HNRNPD PEF1 ABCF1 GSN NAP1L1 ARSA GGCT H2BC12 SERPING1 GSS PKM NACA FKBP4 MTHFD1L CYP4F11 MRPL21 GAK SERPINB1 PPM1G ANO1 MZB1 USO1 AGTRAP H2BC17 SMAD3 ME1 H6PD AIFM1 ITGAV LRRC47 TAX1BP3 RAB35 GART SH3GLB1 IDH2 LAMA5 S100A8 LEMD3 EPX DCTN6 RRP12 DCAF1 NAP1L4 STAT1 CRIP1 AFG3L2 SH3KBP1 PHB1 EPN1 LPCAT2 PKP3 TRIP10 SDF2L1 PHPT1 MYOT PYGM BCAM SLAMF8 ILKAP EIF4A2 PGK1 MXRA7 ITGAM CPNE1 PCOLCE GOT1 P4HA1 RPS12 CALR RFC2 SSB EIF4E2 ABI3 HSPA1B CAPZA2 GORASP2 GIPC1 CD44 LMAN2 STRN CLTB HEXB RPL18A CAVIN3 VPS35 UBE2N SUB1 RAB3GAP2 RPS8 XRCC6 TGM1 CAPZA1 KIAA1217 IDUA TOMM6 SHMT2 CSRP2 HMGN4 COL3A1 MYL12A THOC6 CNP LAMP2 BROX PPP1CB MXRA5 SMARCC1 ACTR1B CPA3 VPS36 CTNNA1 MYL1 TPD52L2 ZC3H14 AHCY CYB5R3 BAG6 CHMP1A PELP1 CAPG ATP5MJ HNRNPUL2 GRHPR EMILIN1 POLE3 PCCB MYH9 MTAP SART1 TOR1AIP1 KRT75 PTBP1 EPHX1 NOL11 PSMB10 H2BC11 EIF2AK2 AZGP1 STMN2 SLC25A6 HIGD2A TGM2 PGAM1 NDUFS7 MYOF DSP SEPTIN2 PPP2R1A SNF8 COPG2 AGPS MARK2 ATP6V1F PRPS2 ATXN10 DDX24 PNP ATP5IF1 PRP4K CSRP3 AP2M1 CCT6A P3H1 HGS DNM2 PEX19 S100A10 DDX19B RPL11 UBL4A F2 GAPVD1 SAFB ERP44 TXNRD1 ACTG1 IMMT COL5A3 PRMT5 PLOD1 RAP1B RPS10 PTGES3 IGF2BP2 GPS1 H1-0 ARPC5L ATAD3A RFT1 MDH1 STK24 NCOA2 BABAM1 DSTN DLGAP4 DUSP3 ACAA2 NUP155 PAM16 RPS3 HSPH1 P3H3 CLIC3 SPRR2A ATP2B3 DPT GAA PSMF1 BOP1 TJAP1 AP2A1 CRYZ OXCT1 TNPO2 RPS15A G3BP1 USP10 EIF3G LDHA KRT15 TXN CCDC124 SLC1A5 VASP COX4I1 CCT5 UQCRFS1 PSMD11 COPB2 SPRR1B RAB7A ARHGEF1 FBLL1 ARFGAP2 H1-1 FKBP15 CCT2 NME2 CAP2 RAB5C EWSR1 H2AC14 SPTAN1 TMEM165 SNX1 RBM8A GREM1 HNRNPF TXNDC17 SEPHS1 RACK1 DPYSL5 SNW1 SYNCRIP OCIAD1 TBCC MYADM ARL6IP5 AKR1A1 OGN NSFL1C VTN ABCB6 CA1 LSP1 LUZP1 ZNF185 CLEC3B PPA1 GSTP1 SNRNP70 SPTB VDAC1 ALB KPRP SMTN DHX36 RBM4B AARS1 FNTA NUP54 ESYT1 RTN3 EIF6 TXNDC12 ITGA5 XPO1 TMOD3 LIMA1 BAIAP2 TBL2 EIF4E MACROH2A1 CHID1 POLR2F RPS16 GAR1 HK2 EHD4 CCT8 CDSN
